Source: Rummagene, which extracts columns of genes from supplementary tables. Genes are given as human symbols even where the study used another organism, and not in the table's order.

Genes (24): AFG3L2 ATN1 ATXN1 ATXN10 ATXN7 CACNA1A DAB1 EEF2 ELOVL4 FGF14 ITPR1 KCNC3 KCND3 NOP56 PDYN PNPT1 PPP2R2B PRKCG SPTBN2 TGM6 TMEM240 TTBK2 TWNK VPS13D
Column: v1.xml-Table_1-SCA_subtype

Genes (22): AFG3L2 ATN1 ATXN1 ATXN10 ATXN2 ATXN3 ATXN7 BEAN1 EEF2 FGF14 ITPR1 KCNC3 KCND3 NOP56 PDYN PLEKHG4 PPP2R2B PRKCG SPTBN2 TBP TGM6 TTBK2
Column: v1.xml-Table_1-Gene

Genes (7): ATP1A3 ATP2B3 CACNA1A ITPR1 KCNA1 KCND3 SLC1A3
Column: v1.xml-Table_2-Gene

Paper: PMC3943639
